Source: Rummagene, which extracts columns of genes from supplementary tables. Genes are given as human symbols even where the study used another organism, and not in the table's order.

Genes (24): SEZ6L2, GCK, REG1A, SLC18A2, CFC1, IAPP, REG3A, CCL3, REG3G, G6PC2, KCNMB2, GNAS, SLC30A8, TMED6, CPE, KCNJ10, NPY, CEL, TM4SF4, PDX1, NKX2-2, FXYD2, CHGA, VGF
Column: v1.xml-Table_1-Gene_Symbol

Paper: PMC3887556
